Paper: PMC3102637 (part 3 of 3)
Gene lists read by software from the paper's tables and supplementary files (Rummagene). Names were converted to human gene symbols, whatever the organism studied; row order is not kept.

Column: 1471-2105-12-99-S2.XLSX-17shared_sigpathway_details-Unnamed_34
Genes (27): ADCY4, ARAF, ASS1, ATP1B2, CACNA2D3, CNR2, EGFR, EPHA5, EPHA8, ERBB3, GNAQ, GRB2, GUCY1A1, HMMR, HTN1, IFNG, INPP5K, ITGA9, ITGB3, KCNMB3, LTB4R, MAOB, PIK3C2A, PLA2G2E, PLCB1, PLCB2, PLCB3

Column: 1471-2105-12-99-S2.XLSX-17shared_sigpathway_details-Unnamed_35
Genes (26): ADORA1, AQP5, ARHGEF12, ASL, ATP1B3, CACNG8, CALML5, CNR1, ELK1, EPHA7, EPHB1, ERBB2, ERBB4, GNAS, GRM1, GUCY1B1, HSPG2, IL1B, ITGAV, ITGB4, ITPR1, KCNMB4, NOS1, PIK3C2B, PLCB3, PLCB4

Column: 1471-2105-12-99-S2.XLSX-17shared_sigpathway_details-Unnamed_36
Genes (26): ASS1, CACNG7, CNR2, EPHA8, EPHB2, ERBB2, ERBB3, F2R, FXYD2, GNA11, GRB2, GRM5, HTN1, IL1R1, ITGB1, ITGB5, ITPR1, ITPR2, NOS2, PIK3C2A, PIK3C2G, PLA2G2D, PLCB4, PPP1CA, TAAR9, TNC

Column: 1471-2105-12-99-S2.XLSX-17shared_sigpathway_details-Unnamed_37
Genes (26): ADORA1, AKT1, AQP5, ATP2A2, CACNG6, EPHB1, EPHB3, ERBB4, GNA12, GRM1, GUCY1A2, IBSP, IL6, ITGB3, ITGB6, ITPR2, ITPR3, KCNMB3, NOS1, NOS3, PIK3C2B, PIK3C3, PPP1CA, PPP1CB, PTK2B, TAAR1

Column: 1471-2105-12-99-S2.XLSX-17shared_sigpathway_details-Unnamed_38
Genes (27): ADORA2A, AKT2, CACNA2D3, CXCL8, EPHB2, EPHB4, F2R, GNAQ, GRM5, GUCY1A1, ITGA6, ITGB4, ITGB7, ITPR1, ITPR3, KCNMA1, KCNMB4, KRAS, NOS2, OAT, P2RX2, PIK3C2G, PIK3CA, PPP1CB, PPP1CC, RYR2, TAAR9

Column: 1471-2105-12-99-S2.XLSX-17shared_sigpathway_details-Unnamed_39
Genes (27): ADORA2B, CACNG8, EPHB3, EPHB6, GNA11, GNAS, GUCY1A2, GUCY1B1, IL10, ITGA1, ITGB5, ITGB8, ITPR2, KCNMA1, KCNQ1, NOS3, ODC1, PIK3C3, PIK3CB, PLA2G2C, PLCB1, PPP1CC, PPP1R1A, PTK2B, SLC8A1, TAAR1, VEGFD

Column: 1471-2105-12-99-S2.XLSX-17shared_sigpathway_details-Unnamed_40
Genes (27): ADORA2A, CACNG7, CRHR1, CYP4A22, EPHB4, GNA11, GNA12, GUCY1A1, HRAS, IL12A, ITGA2, ITGB6, ITPR3, JUP, KCNN4, LAMB4, LYN, OAT, OTC, P2RX2, PIK3CA, PIK3CD, PPP1R1A, PPP3CA, RHOA, SLC9A1, UNC5B

Column: 1471-2105-12-99-S2.XLSX-17shared_sigpathway_details-Unnamed_41
Genes (27): ACTC1, ADORA2B, ALDH7A1, CACNG6, CRHR2, EPHB6, GNA15, GNAQ, GUCY1A2, GUCY1B1, HTR2A, IL12B, ITGA11, ITGA2B, ITGB7, KCNMA1, LAMA2, LPO, NOS1, ODC1, PIK3CB, PIK3CG, PLA2G2C, PLCB1, PPP3CA, PPP3CB, SEMA3D

Column: 1471-2105-12-99-S2.XLSX-17shared_sigpathway_details-Unnamed_42
Genes (27): ADORA3, CKMT1A, CRHR1, FES, FLNA, GNA11, GNAL, GNAS, GUCY1A1, HRAS, HTR2C, ITGA3, ITGAM, ITGB8, KCNN4, LMNA, LYZ, NRAS, OTC, PIK3CD, PIK3R1, PPP3CB, PPP3CC, RAB8A, RYR2, TNNC1, UNC5B

Column: 1471-2105-12-99-S2.XLSX-17shared_sigpathway_details-Unnamed_43
Genes (27): ADRA1D, ALDH7A1, ATP1A1, ATP2A2, CRHR2, CYP4A22, FLNB, GNA15, GNAQ, GUCY1B1, HTR2A, ITGA4, ITGB2, LAMA2, LPO, MUC7, NTNG1, PIK3CG, PIK3R2, PLA2G3, PPP3CC, PPP3R1, PRODH, SEMA3D, SLC8A1, TNNI3, TUBB2B

Column: 1471-2105-12-99-S2.XLSX-17shared_sigpathway_details-Unnamed_44
Genes (27): ABLIM3, ADORA3, ADRA1B, ALDH18A1, ARG1, ATP1A1, ATP1A2, FES, FLNC, GNAL, GNAS, GUCY1A2, HTR2B, ITGA5, ITPR1, LEF1, LMNA, LYZ, P4HA1, PI4KA, PIK3R1, PLA2G1B, PLA2G2E, PPP3R1, PPP3R2, SLC9A1, TNNT2

Column: 1471-2105-12-99-S2.XLSX-17shared_sigpathway_details-Unnamed_45
Genes (27): ACTC1, ADRA1A, ARAF, ARG2, ARHGEF12, ATP1A2, ATP1A3, CSH1, FLT1, GNAQ, GRIN1, GUCY1A1, HTR2C, ITGA7, ITPR2, LAP3, MUC7, MYBPC3, NTNG1, PI4KB, PIK3R2, PKP2, PLA2G2A, PPP3R2, PRKACB, PRODH2, TPM1

Column: 1471-2105-12-99-S2.XLSX-17shared_sigpathway_details-Unnamed_46
Genes (27): ABLIM3, ADRA1D, ADRA2A, ATP1A1, ATP1A3, ATP1A4, CACNA2D3, CKMT1A, FLT4, GNAS, GRIN2A, GUCY1B1, ITGA9, ITPR1, ITPR3, LAMA2, MYH6, PI4KA, PIP4K2A, PLA2G4A, PRKACA, PRKACG, SAT1, SRGAP2, TNNC1, TPM2, TUBB2B

Column: 1471-2105-12-99-S2.XLSX-17shared_sigpathway_details-Unnamed_47
Genes (27): ADRA1B, ADRA2B, ARHGEF12, ATP1A2, ATP1A4, ATP1B1, CACNG8, FN1, GRIN1, GRIN2C, ITGAV, ITPR1, ITPR2, KRAS, LAMA3, MYH7, PI4KB, PLA2G2E, PLA2G5, PLCB2, PLXNB2, PRKACB, PRKCA, PRODH, PYCR3, TNNI3, TPM3

Column: 1471-2105-12-99-S2.XLSX-17shared_sigpathway_details-Unnamed_48
Genes (27): ABL1, ADRA1A, ALDH18A1, ARAF, ATP1A3, ATP1B1, ATP1B2, CACNG7, CTSG, GRIN2A, GRIN2D, ITGB1, ITPR2, ITPR3, LAMA4, MYL2, NRAS, PIP4K2A, PIP5K1C, PLCB2, PLCB3, PRKACG, PRKCB, SMS, SRGAP2, TNNT2, TPM4

Column: 1471-2105-12-99-S2.XLSX-17shared_sigpathway_details-Unnamed_49
Genes (27): ADRA2A, ADRA2C, AGMAT, ATP1A4, ATP1B2, ATP1B3, CACNG6, FYN, GRIN2C, ITGB3, ITPR1, ITPR3, KCNMA1, LAMA5, MYL3, PDGFB, PIK3R5, PLCB2, PLCB3, PLCB4, PLXNB2, PRKCA, PRKCG, PRODH2, SLC25A4, TPM1, UQCRB

Column: 1471-2105-12-99-S2.XLSX-17shared_sigpathway_details-Unnamed_50
Genes (27): ABL1, ACTB, ADRA2B, ADRB1, ALDH4A1, ATP1B1, ATP1B3, ATP2A2, FXYD2, FYN, GRIN2D, GRM1, ITGB4, ITPR2, KCNMB1, KRAS, LAMB1, MAPK1, NGEF, PDGFRA, PLCB3, PLCB4, PLCD1, PRKCB, SAT1, TPM2, UQCRC1

Column: 1471-2105-12-99-S2.XLSX-17shared_sigpathway_details-Unnamed_51
Genes (28): ADRB2, ATP1B2, ATP2A1, ATP2A2, CTSG, FYN, GRM5, ITGB5, ITPR3, LAMB3, MAP2K1, NOS1, NRAS, P4HA2, PDGFRB, PLCB4, PLCG1, PLN, PPP2CA, PRKCG, PYCR3, RHOA, RND1, RYR2, SHC2, SLC25A4, TPM3, UQCRC2

Column: 1471-2105-12-99-S2.XLSX-17shared_sigpathway_details-Unnamed_52
Genes (28): ADRA2C, ADRB3, ATP1B3, ATP2A2, ATP2A3, FXYD2, GNAI1, GRM1, ITGB6, KCNMA1, LAMA1, LAMC1, MAP2K2, MAPK1, NGEF, PDGFB, PLA2G2C, PLCD1, PLCG2, PPP2CB, PRKACA, PRKACB, SGCA, SLC25A5, SMS, TPM4, TUBA8, UQCRFS1

Column: 1471-2105-12-99-S2.XLSX-17shared_sigpathway_details-Unnamed_53
Genes (28): ADRB1, ATP2A3, ATP2B1, GNAI2, GPR156, GRB2, GRM5, HRH1, ITGB7, KCNMB1, LAMC2, MAP2K1, MYH11, NOS1, PDGFRA, PI4K2B, PLCB2, PLCG1, PPP2R1A, PRKACB, PRKACG, PRKX, RND1, SGCB, SGCD, SRM, UQCRB, UQCRH

Column: 1471-2105-12-99-S2.XLSX-17shared_sigpathway_details-Unnamed_54
Genes (28): ADRB2, AGMAT, ATP2B1, ATP2B2, CACNA1C, CACNA2D3, DRD1, FXYD2, GNAI1, GNAI3, HRH2, ITGB8, MAP2K2, MUC2, MYLK, PDGFRB, PI4K2A, PLCB3, PLCG2, PPP2R1B, PRKACG, RAF1, RAPGEF1, RHOA, SGCD, SGCG, SLC25A5, UQCRC1

Column: 1471-2105-12-99-S2.XLSX-17shared_sigpathway_details-Unnamed_55
Genes (26): ADRB3, AGRN, ALDH4A1, ARHGAP35, ATP2B1, ATP2B2, ATP2B3, CACNA1D, CACNA2D3, DRD2, EPHA6, GNAI2, GRPR, HTR2A, NFKB1, PI4K2B, PLA2G2C, PLCB4, PPP1R12A, PRKCA, PRKX, RAP1A, SGCG, SLC8A1, TUBA8, UQCRC2

Column: 1471-2105-12-99-S2.XLSX-17shared_sigpathway_details-Unnamed_56
Genes (26): ATP2B2, ATP2B3, ATP2B4, CACNA1F, CACNG8, DRD3, GNAI3, GPR156, GSK3B, HRH1, HTR2C, LAMA2, MYH11, NOS2, P4HA2, PI4K2A, PLCB2, PPP1R12B, PRKACB, PRKCB, PRKX, RAF1, RAP1B, SLC8A1, TCF7, UQCRFS1

Column: 1471-2105-12-99-S2.XLSX-17shared_sigpathway_details-Unnamed_57
Genes (27): ATP2B3, ATP2B4, CACNA1S, CACNG7, CACNG8, CALML5, COL5A3, DRD1, DRD4, EPHA6, HRH2, HTR4, LAMA3, MYL6, NPR1, PARVB, PLA2G3, PLCB3, PRKACG, PRKCA, PRKCG, RAP1A, RHOD, RPS6KA1, TCF7, TCF7L2, UQCRH

Column: 1471-2105-12-99-S2.XLSX-17shared_sigpathway_details-Unnamed_58
Genes (27): ACTG1, ATP2B4, CACNA1C, CACNA2D1, CACNG6, CACNG7, DRD2, DRD5, GSK3B, HRAS, HTR2A, HTR5A, INPP5E, LAMA4, MYL11, MYLK, PLA2G1B, PLA2G3, PLCB2, PLCB4, PRKCA, PRKCB, PRKG1, RAP1B, RPS6KA2, SERPINB2, TCF7L2

Column: 1471-2105-12-99-S2.XLSX-17shared_sigpathway_details-Unnamed_59
Genes (27): ACTB, ACTG1, AGTR1, CACNA1C, CACNA1D, CACNB1, CACNG6, CALML5, DRD3, HGF, HTR2B, HTR6, ITGB1, LAMA5, PLA2G1B, PLA2G2A, PLCB3, PPP1R12A, PRKACA, PRKCB, PRKCG, PRKG2, PTEN, RHOD, RPS6KA1, RPS6KA3, SERPINB6

Column: 1471-2105-12-99-S2.XLSX-17shared_sigpathway_details-Unnamed_60
Genes (27): ACTB, AGTR2, CACNA1C, CACNA1D, CACNA1F, CACNB2, CHP2, DRD4, HRAS, HTR2C, HTR7, INPP5E, IPPK, KRAS, LAMB1, MAPK1, PLA2G1B, PLA2G2A, PLA2G4A, PLCB2, PLCB4, PPP1R12B, PRKACB, PRKCG, RPS6KA2, RYR2, SERPINB9

Column: 1471-2105-12-99-S2.XLSX-17shared_sigpathway_details-Unnamed_61
Genes (28): APLNR, BIRC2, BRAF, CACNA1D, CACNA1F, CACNA1S, CACNB3, DRD5, HTR4, ITGB1, ITPKA, LAMB3, MAP2K1, NPR1, PIP4K2C, PLA2G2A, PLA2G4A, PLA2G5, PLCB3, PRB1, PRKACG, PRKG1, PTEN, RHOA, RPS6KA3, RYR2, SERPINB10, SGCA

Column: 1471-2105-12-99-S2.XLSX-17shared_sigpathway_details-Unnamed_62
Genes (29): AGTR1, BIRC3, CACNA1C, CACNA1F, CACNA1S, CACNA2D1, CACNB4, CALM1, CHP2, HTR5A, IPPK, ITPKB, KRAS, L1CAM, LAMC1, MAP2K2, NPR2, PLA2G4A, PLA2G5, PLCB2, PLCB4, PRKCA, PRKG2, S1PR1, SERPINB13, SGCA, SGCD, TNC, TRPV6

Column: 1471-2105-12-99-S2.XLSX-17shared_sigpathway_details-Unnamed_63
Genes (29): ABLIM1, AGTR2, BEST2, BRAF, CACNA1S, CACNA2D1, CACNB1, CACNG1, CALM1, CALM2, HTR6, IBSP, ITPR1, LAMC2, LPAR1, MAPK1, PIK3CA, PIP4K2C, PLA2G3, PLA2G5, PLCB2, PLCB3, PRH1, PRKCB, RAF1, RHOA, SGCB, SGCG, XIAP

Column: 1471-2105-12-99-S2.XLSX-17shared_sigpathway_details-Unnamed_64
Genes (29): APLNR, CACNA1C, CACNA2D1, CACNB1, CACNB2, CALM1, CALM2, CALM3, CALML5, COL5A3, COX7A2L, HTR7, IGF1, ITPR2, L1CAM, LIMK1, MAPK7, PIK3CB, PLCB2, PLCB3, PLCB4, PRB1, PRH2, PRKCG, RYR1, S1PR3, SGCD, SLC8A1, TNC

Column: 1471-2105-12-99-S2.XLSX-17shared_sigpathway_details-Unnamed_65
Genes (29): ABLIM1, ACTC1, CACNA2D2, CACNB1, CACNB2, CACNB3, CALM1, CALM2, CALM3, CALML3, EDNRA, GP6, IBSP, IGF1R, ITPKA, ITPR3, LIMK2, PDGFC, PIK3CD, PLA2G1B, PLA2G2F, PLCB3, PLCB4, PNLIP, PRKACB, PRKG1, S1PR1, SGCG, TRPV6

Column: 1471-2105-12-99-S2.XLSX-17shared_sigpathway_details-Unnamed_66
Genes (29): BRAF, CACNA2D4, CACNB2, CACNB3, CACNB4, CALM2, CALM3, CALML3, EDNRB, IGF1, ILK, ITPKB, LHCGR, LIMK1, LPAR1, MAP2K1, MET, PIK3CG, PIP5K1A, PLA2G2A, PLCB4, PNLIP, PNLIPRP1, PRH1, PRKACG, PRKG2, RELN, SLC8A1, TGFB1

Column: 1471-2105-12-99-S2.XLSX-17shared_sigpathway_details-Unnamed_67
Genes (29): ACTC1, CACNA1A, CACNB3, CACNB4, CACNG1, CALM3, CALML3, CAMK4, COX5A, F2R, IGF1R, ITGA6, ITPR1, LIMK2, MAP2K2, MAPK1, MYLK, NCK1, PIK3R1, PIP5K1B, PLA2G4A, PNLIPRP1, PNLIPRP2, PPP1CA, PRH2, PRKCA, S1PR3, SDC1, TGFB2

Column: 1471-2105-12-99-S2.XLSX-17shared_sigpathway_details-Unnamed_68
Genes (28): CACNB4, CACNG1, CALML3, CAMK2A, COX7A2L, EDNRA, F2RL1, ILK, ITGA1, ITPR2, MAP2K5, MAPK7, MET, NFATC1, NOS1, PIK3R2, PIP4K2B, PIP5K1A, PLA2G12A, PLA2G5, PNLIPRP2, PPP1CB, PRKACA, PRKCA, PRKCB, SDC2, TGFB1, TGFB3

Column: 1471-2105-12-99-S2.XLSX-17shared_sigpathway_details-Unnamed_69
Genes (27): ACTG1, ACTN4, CACNA2D2, CACNG1, CAMK2B, CAMK4, EDNRB, F2RL2, ITGA2, ITGA6, ITPR3, NCK1, NFATC2, NOS2, PDGFC, PIP5K1B, PLA2G6, PLCB2, PLCD4, PPP1CC, PRKACB, PRKCA, PRKCB, PRKCG, PRKX, SDC4, TGFB2

Column: 1471-2105-12-99-S2.XLSX-17shared_sigpathway_details-Unnamed_70
Genes (26): ACTN4, AVPR1A, CACNA2D4, CAMK2A, CAMK2D, F2, ITGA1, ITGA2B, LHCGR, MAP2K1, NFATC1, NFATC3, NOS3, P2RX2, PIK3R3, PIP4K2B, PLA2G10, PLCB3, PRKACG, PRKCB, PRKCG, PRKG1, TCF7L1, TGFB3, TNF, TNN

Column: 1471-2105-12-99-S2.XLSX-17shared_sigpathway_details-Unnamed_71
Genes (27): ACTG1, ATP2A2, CAMK2B, CAMK2G, COX5A, DGKZ, F2R, GJD2, ITGA10, ITGA2, ITGA3, LPAR3, MAP2K2, MYLK, NFATC2, NFATC4, PLA2G12B, PLCB4, PLCD4, PRKACB, PRKCA, PRKCG, PRKG2, PRSS1, SPP1, TCF7L1, TNNC1

Column: 1471-2105-12-99-S2.XLSX-17shared_sigpathway_details-Unnamed_72
Genes (28): ATP2A3, CAMK2D, DGKE, F2RL1, FPR1, ITGA10, ITGA2B, ITGA4, ITGA8, JMJD7-PLA2G4B, MAP2K5, NFATC3, NOS1, NRAS, PIK3R3, PPP1CA, PRKACA, PRKACB, PRKACG, PRKCB, PRKX, PRSS1, PRSS2, RAF1, THBS1, THBS2, TNF, TNNI3

Column: 1471-2105-12-99-S2.XLSX-17shared_sigpathway_details-Unnamed_73
Genes (27): ACTN1, ATP2B1, CAMK2G, DGKD, DGKZ, F2RL2, FPR2, ITGA3, ITGA5, ITGA8, NFATC4, NOS2, PAK1, PPP1CB, PRKACB, PRKACG, PRKCA, PRKCG, PRKX, PRSS2, PRSS3, RYR3, SOS1, THBS2, THBS4, TNNC1, TNNT2

Column: 1471-2105-12-99-S2.XLSX-17shared_sigpathway_details-Unnamed_74
Genes (25): ACTN1, ACTN2, ATP2B2, CDS2, DGKE, FPR3, ITGA4, ITGA7, NOS3, NRAS, P2RX2, PAK2, PPP1CC, PRKACG, PRKCA, PRKCB, PRKG1, PRSS3, RAB27B, SLC4A2, SOS2, THBS4, TNNI3, TNR, TPM1

Column: 1471-2105-12-99-S2.XLSX-17shared_sigpathway_details-Unnamed_75
Genes (26): ACTN2, ATP2A1, ATP2B3, AVPR1A, CACNA2D2, DGKD, GJD2, INPP4B, ITGA5, ITGA9, LPAR3, NTSR2, PAK1, PLXNA1, PRB2, PRKCA, PRKCB, PRKCD, PRKG2, RAB27B, RAC1, SRC, TNNT2, TNR, TNXB, TPM2

Column: 1471-2105-12-99-S2.XLSX-17shared_sigpathway_details-Unnamed_76
Genes (26): ACTN3, ATP2A2, CACNA2D4, CDS2, FPR1, FSHB, ITGA7, ITGAV, NTSR1, PAK2, PLXNA2, PRKACA, PRKCB, PRKCE, PRKCG, PRKX, RAC1, RAF1, RAP1A, SLC9A1, SYNJ1, TJP1, TNXB, TPM1, TPM3, VTN

Column: 1471-2105-12-99-S2.XLSX-17shared_sigpathway_details-Unnamed_77
Genes (24): ATP2A3, ATP2B4, CACNA2D2, FPR2, FSHR, INPP4B, ITGA9, ITGB1, PAK3, PLXNB3, PRKACB, PRKCG, PRKX, RAP1A, RAP1B, RYR3, SLC12A2, SOS1, SYNJ2, TPM2, TPM4, TUBA4A, VTN, VWF

Column: 1471-2105-12-99-S2.XLSX-17shared_sigpathway_details-Unnamed_78
Genes (25): ATP2B1, BST1, CACNA2D4, FPR3, GABBR1, ITGA10, ITGAV, ITGB3, OXTR, PLCZ1, PLXNA1, PRKACG, PRKCH, PRKX, PTK2, RAP1B, RYR2, SEMA5B, SLC4A2, SOS2, SYNJ1, TPM3, TTN, TUBA3C, VWF

Column: 1471-2105-12-99-S2.XLSX-17shared_sigpathway_details-Unnamed_79
Genes (24): ATP2B2, CACNA1C, DGKI, GABRA1, ITGA10, ITGA8, ITGB1, ITGB4, MUC5B, NTSR2, P2RX1, PLXNA2, PRB2, PRKCA, PRKCQ, PTK2, RAB5A, RYR2, SCTR, SEMA4C, SRC, SYNJ2, TPM4, TUBB2A

Column: 1471-2105-12-99-S2.XLSX-17shared_sigpathway_details-Unnamed_80
Genes (23): ATP2B3, CACNA1D, CALM1, CD36, FSHB, GABRA2, ITGA8, ITGB3, ITGB5, P2RX3, PLA2G2F, PLCZ1, PLXNB1, PPP3CA, PRKCB, PRKG1, RAB5A, RAB5B, SCTR, SLC9A1, TJP1, TTN, TUBAL3

Column: 1471-2105-12-99-S2.XLSX-17shared_sigpathway_details-Unnamed_81
Genes (23): CACNA1C, CACNA1F, CALM2, CD36, CD44, DGKI, FSHR, GABRA3, ITGB4, ITGB6, MAPK1, NTSR1, P2RX4, PDGFD, PLA2G2F, PLXNB3, PPP3CB, PRKCD, RAB5B, RAB5C, SLC12A2, SLC4A2, TUBA4A

Column: 1471-2105-12-99-S2.XLSX-17shared_sigpathway_details-Unnamed_82
Genes (22): ATP2B4, CACNA1D, CACNA1S, CALM3, CD44, CD47, GABBR1, GABRA4, ITGB5, ITGB7, MAP2K1, P2RX5, PPP3CC, PRKCE, RAB5C, SEMA5B, SERPINB3, SLC4A2, SLC9A1, STATH, TUBA3C, TUBB1

Column: 1471-2105-12-99-S2.XLSX-17shared_sigpathway_details-Unnamed_83
Genes (22): BST1, CACNA1F, CACNA2D1, CALML3, CD47, GABRA1, GABRA5, ITGB6, ITGB8, MAP2K2, OXTR, P2RX7, PPP3R1, PRKCG, RELA, SDC3, SEMA4C, SERPINB4, SLC12A2, SLC9A1, TUBB2A, TUBB6

Column: 1471-2105-12-99-S2.XLSX-17shared_sigpathway_details-Unnamed_84
Genes (22): BST1, CACNA1S, CACNB1, CD38, GABRA2, GABRA6, ITGB7, JUN, P2RX1, PLCE1, PPP3CA, PPP3R2, PRKCH, PRKX, SDC3, SERPINB3, SLC12A2, SV2B, TGFB1, TUBA1A, TUBA1C, VAMP2

Column: 1471-2105-12-99-S2.XLSX-17shared_sigpathway_details-Unnamed_85
Genes (20): BST1, CACNA2D1, CACNB2, GABRA3, GABRB1, ITGB8, KDR, MAPK1, MUC5B, P2RX3, PDE1A, PPP3CB, PRKCQ, PTGIR, SERPINB4, SV2A, SV2B, TGFB2, TRPC1, TUBAL3

Column: 1471-2105-12-99-S2.XLSX-17shared_sigpathway_details-Unnamed_86
Genes (19): CA2, CACNB1, CACNB3, CALM1, DPYSL5, GABRA4, GABRB2, JUN, P2RX4, PDE1C, PDGFD, PPP3CC, PRKG1, RAF1, RHOA, SV2A, TGFB1, TGFB3, TRPC1

Column: 1471-2105-12-99-S2.XLSX-17shared_sigpathway_details-Unnamed_87
Genes (18): ACTA2, CA2, CACNB2, CACNB4, CALM2, GABRA5, GABRB3, KDR, LAMA2, MAPK1, P2RX5, PDE1B, PLA2G12A, PPP3R1, SEMA3G, TGFB2, TLR2, TUBB1

Column: 1471-2105-12-99-S2.XLSX-17shared_sigpathway_details-Unnamed_88
Genes (18): CACNB3, CACNG1, CALM3, GABRA6, GABRD, LAMA3, MAP2K1, P2RX7, PAK6, PDGFRA, PLA2G12A, PLA2G6, PPP3R2, RHOA, ROCK1, TGFB3, TLR4, TUBB6

Column: 1471-2105-12-99-S2.XLSX-17shared_sigpathway_details-Unnamed_89
Genes (18): CACNB4, CALML3, GABRB1, GABRE, ITGA10, LAMA2, LAMA4, MAP2K2, MAPK1, PAK5, PDGFRB, PLA2G10, PLA2G2F, PLA2G6, PLCE1, TLR2, TNF, TUBA1C

Column: 1471-2105-12-99-S2.XLSX-17shared_sigpathway_details-Unnamed_90
Genes (17): BRAF, C8A, CACNG1, CALML5, CD38, DPYSL5, GABRB2, GABRG1, ITGA8, LAMA3, LAMA5, PDE1A, PLA2G10, PLA2G12B, PRKX, PTK2, TLR4

Column: 1471-2105-12-99-S2.XLSX-17shared_sigpathway_details-Unnamed_91
Genes (16): ACTG2, C8B, CACNA2D2, GABRB3, GABRG2, ITGA10, LAMA4, LAMB1, PDE1C, PHKA1, PLA2G12B, PTGIR, SEMA3G, SLC4A4, SRGAP1, TNF

Column: 1471-2105-12-99-S2.XLSX-17shared_sigpathway_details-Unnamed_92
Genes (16): C8A, C8G, CACNA1C, CACNA2D4, GABRD, GABRG3, ITGA8, JMJD7-PLA2G4B, LAMA5, LAMB3, PAK6, PDE1B, PHKB, RAF1, SEMA6A, SLC4A4

Column: 1471-2105-12-99-S2.XLSX-17shared_sigpathway_details-Unnamed_93
Genes (15): ACTA2, C8B, C9, CACNA1D, CACNA2D2, GABRE, GABRP, JMJD7-PLA2G4B, LAMB1, LAMC1, LRRC4C, PAK5, PDGFRA, PHKG1, RAB11A

Column: 1471-2105-12-99-S2.XLSX-17shared_sigpathway_details-Unnamed_94
Genes (15): C8G, CACNA1F, CACNA2D4, CCKAR, GABRG1, GABRR1, LAMB3, LAMC2, PDGFRB, PHKG2, PTK2, RAB11A, ROCK1, SEMA4G, VCL

Column: 1471-2105-12-99-S2.XLSX-17shared_sigpathway_details-Unnamed_95
Genes (14): ARHGAP5, C9, CACNA1S, CALML5, CCKAR, CD38, GABRG2, GABRR2, IL1R2, LAMC1, PLA2G2F, PLCB2, RAC1, SRGAP1

Column: 1471-2105-12-99-S2.XLSX-17shared_sigpathway_details-Unnamed_96
Genes (14): BRAF, CALD1, CD38, GABRG3, GALR1, LAMC2, PHKA1, PLCB3, RAB3D, RAB7A, RAC2, SEMA6A, SHC4, VCL

Column: 1471-2105-12-99-S2.XLSX-17shared_sigpathway_details-Unnamed_97
Genes (14): ACTG2, ACTN4, ARHGAP5, CALM1, CLCA2, GABRP, GH2, IL1R2, LRRC4C, MET, PHKB, PLCB4, RAB3D, RAC3

Column: 1471-2105-12-99-S2.XLSX-17shared_sigpathway_details-Unnamed_98
Genes (13): CACNA1C, CALM2, CASP3, CLCA2, GABRR1, GHR, MYL2, PHKG1, PLCD1, RAB7A, RASA1, SEMA4G, SHC4

Column: 1471-2105-12-99-S2.XLSX-17shared_sigpathway_details-Unnamed_99
Genes (12): ACTN4, CACNA1D, CALM3, GABRR2, GHRHR, MET, MYL5, NTN4, PHKG2, PIK3R3, PLCG1, RAC1

Column: 1471-2105-12-99-S2.XLSX-17shared_sigpathway_details-Unnamed_100
Genes (12): ACTN1, CACNA1F, CALML3, CASP3, GALR1, GHSR, MYL2, MYLK, PLCB2, PLCG2, RAC2, RGS3

Column: 1471-2105-12-99-S2.XLSX-17shared_sigpathway_details-Unnamed_101
Genes (12): ACTN2, CACNA1S, GH1, GIPR, MYL5, PIK3R3, PLA2G12A, PLCB3, PLN, PPP1R12A, RAC3, ROBO1

Column: 1471-2105-12-99-S2.XLSX-17shared_sigpathway_details-Unnamed_102
Genes (12): ACTN1, CALD1, CD1D, COL5A3, GH2, GLP1R, MYLK, PLA2G6, PLCB4, PPID, RASA1, ROBO2

Column: 1471-2105-12-99-S2.XLSX-17shared_sigpathway_details-Unnamed_103
Genes (12): ACTN2, AVPR1A, CALM1, CD14, GHR, GLRA1, NTN4, PAK1, PLA2G10, PLCD1, PPP1R12A, ROCK1

Column: 1471-2105-12-99-S2.XLSX-17shared_sigpathway_details-Unnamed_104
Genes (12): ACTN3, CALM2, COL5A3, CXCL12, GHRHR, GLRA2, GNA14, PAK2, PLA2G12B, PLCG1, PPP3CA, RGS3

Column: 1471-2105-12-99-S2.XLSX-17shared_sigpathway_details-Unnamed_105
Genes (11): CALM3, CD1D, CHP2, GHSR, GLRB, MYLK2, PAK1, PDGFB, PLCG2, PPP3CB, ROBO1

Column: 1471-2105-12-99-S2.XLSX-17shared_sigpathway_details-Unnamed_106
Genes (11): CALML3, CD14, GIPR, GNRHR, JMJD7-PLA2G4B, PAK2, PDGFRA, PLN, PPP3CC, ROBO2, SEMA3F

Column: 1471-2105-12-99-S2.XLSX-17shared_sigpathway_details-Unnamed_107
Genes (11): ARHGEF1, GNA14, NPBWR1, P2RY10, PAK3, PDGFRB, PLA2G12A, PPID, PPP3R1, ROCK1, SEMA4A

Column: 1471-2105-12-99-S2.XLSX-17shared_sigpathway_details-Unnamed_108
Genes (10): AVPR1A, CXCL12, GLP1R, MYLK3, NPBWR2, PDGFB, PDPK1, PLA2G6, PPP3R2, ROBO3

Column: 1471-2105-12-99-S2.XLSX-17shared_sigpathway_details-Unnamed_109
Genes (10): CHP2, GLRA1, PDGFRA, PGF, PLA2G10, PPP1R14A, PPP3CA, PRKACB, PRLHR, SLIT1

Column: 1471-2105-12-99-S2.XLSX-17shared_sigpathway_details-Unnamed_110
Genes (10): GLRA2, PDGFRB, PIK3CA, PLA2G12B, PPP3CB, PRKACG, ROCK2, SEMA3F, SLIT3, UTS2R

Column: 1471-2105-12-99-S2.XLSX-17shared_sigpathway_details-Unnamed_111
Genes (10): ARHGEF11, CXCR4, GLRB, MCHR1, MYLK2, PDPK1, PIK3CB, PPP3CC, PRKCA, SEMA4A

Column: 1471-2105-12-99-S2.XLSX-17shared_sigpathway_details-Unnamed_112
Genes (9): GNRHR, GPR35, JMJD7-PLA2G4B, PGF, PIK3CD, PPP3R1, PRKCB, ROBO3, SEMA3B

Column: 1471-2105-12-99-S2.XLSX-17shared_sigpathway_details-Unnamed_113
Genes (9): ARHGEF1, GRIA1, NPBWR1, PIK3CA, PIK3CG, PPP3R2, PRKCG, SEMA6D, SLIT1

Column: 1471-2105-12-99-S2.XLSX-17shared_sigpathway_details-Unnamed_114
Genes (9): GRIA2, MYLK3, NCK2, NPBWR2, PIK3CB, PIK3R1, PRKACA, PRKX, SLIT3

Column: 1471-2105-12-99-S2.XLSX-17shared_sigpathway_details-Unnamed_115
Genes (9): ABLIM2, CXCR4, GRIA3, LTB4R2, PIK3CD, PIK3R2, PPP1R14A, PRKACB, PRLHR

Column: 1471-2105-12-99-S2.XLSX-17shared_sigpathway_details-Unnamed_116
Genes (9): GRIA4, PIK3CG, PRKACG, ROCK2, SEMA3B, SEMA7A, SHC3, SPHK2, UTS2R

Column: 1471-2105-12-99-S2.XLSX-17shared_sigpathway_details-Unnamed_117
Genes (9): ARHGEF11, CYSLTR2, GRID1, MCHR1, PIK3R1, PPP1CA, PRKCA, SEMA6D, UNC5C

Column: 1471-2105-12-99-S2.XLSX-17shared_sigpathway_details-Unnamed_118
Genes (8): GPR35, GRID2, NCK2, NRP1, PIK3R2, PPP1CB, PRKCB, PTAFR

Column: 1471-2105-12-99-S2.XLSX-17shared_sigpathway_details-Unnamed_119
Genes (8): ABLIM2, GRIK1, MLNR, PPP1CC, PRKCG, PTGER1, SHC3, UNC5A

Column: 1471-2105-12-99-S2.XLSX-17shared_sigpathway_details-Unnamed_120
Genes (8): GRIA1, GRIK2, PARVA, PPP1CA, PRKX, PTGER3, SEMA5A, SEMA7A

Column: 1471-2105-12-99-S2.XLSX-17shared_sigpathway_details-Unnamed_121
Genes (8): GRIA2, GRIK3, LTB4R2, PPP1CB, PRKCA, PTGFR, SLIT2, UNC5C

Column: 1471-2105-12-99-S2.XLSX-17shared_sigpathway_details-Unnamed_122
Genes (8): BDKRB1, GRIA3, GRIK4, NRP1, NTN1, PPP1CC, PRKCB, SPHK2

Column: 1471-2105-12-99-S2.XLSX-17shared_sigpathway_details-Unnamed_123
Genes (8): BDKRB2, CYSLTR2, GRIA4, GRIK5, PARVA, PRKCG, ROCK2, UNC5A

Column: 1471-2105-12-99-S2.XLSX-17shared_sigpathway_details-Unnamed_124
Genes (8): GRID1, GRIN1, MAPK1, PRKCA, PTAFR, RYR1, SEMA3E, SEMA5A

Column: 1471-2105-12-99-S2.XLSX-17shared_sigpathway_details-Unnamed_125
Genes (8): GRID2, GRIN2A, MAPK8, PRKCB, PTGER1, RYR2, SLIT2, SRGAP3

Column: 1471-2105-12-99-S2.XLSX-17shared_sigpathway_details-Unnamed_126
Genes (8): CDC42, GRIK1, GRIN2B, MAPK9, NTN1, PRKCG, PTGER3, RYR3

Column: 1471-2105-12-99-S2.XLSX-17shared_sigpathway_details-Unnamed_127
Genes (7): CHP2, GRIK2, GRIN2C, MAPK1, MAPK10, PTGFR, ROCK2

Column: 1471-2105-12-99-S2.XLSX-17shared_sigpathway_details-Unnamed_128
Genes (7): BDKRB1, GRIK3, GRIN2D, MAPK8, PDGFC, SEMA3E, SLC8A2

Column: 1471-2105-12-99-S2.XLSX-17shared_sigpathway_details-Unnamed_129
Genes (7): BDKRB2, GRIK4, MAP2K1, MAPK9, NR3C1, SLC8A1, SRGAP3

Column: 1471-2105-12-99-S2.XLSX-17shared_sigpathway_details-Unnamed_130
Genes (7): CDC42, GRIK5, GRM1, MAPK10, RELN, RYR1, SLC8A3

Column: 1471-2105-12-99-S2.XLSX-17shared_sigpathway_details-Unnamed_131
Genes (6): BST1, GRIN1, GRM2, PAK6, PDGFC, RYR2

Column: 1471-2105-12-99-S2.XLSX-17shared_sigpathway_details-Unnamed_132
Genes (6): GRIN2A, GRM3, MAP2K1, PAK5, RYR3, TACR2

Column: 1471-2105-12-99-S2.XLSX-17shared_sigpathway_details-Unnamed_133
Genes (6): BAD, CHP2, GRIN2B, GRM4, RELN, TACR1

Column: 1471-2105-12-99-S2.XLSX-17shared_sigpathway_details-Unnamed_134
Genes (6): GRIN2C, GRM5, PAK6, PTEN, SLC8A2, TACR3

Column: 1471-2105-12-99-S2.XLSX-17shared_sigpathway_details-Unnamed_135
Genes (6): GRIN2D, GRM6, PAK5, PTK2, SLC8A1, TBXA2R

Column: 1471-2105-12-99-S2.XLSX-17shared_sigpathway_details-Unnamed_136
Genes (6): BAD, GRM7, NR3C1, PXN, SLC8A3, TNNC2

Column: 1471-2105-12-99-S2.XLSX-17shared_sigpathway_details-Unnamed_137
Genes (6): BST1, GRM1, GRM8, MYL7, PTEN, TNNC1

Column: 1471-2105-12-99-S2.XLSX-17shared_sigpathway_details-Unnamed_138
Genes (6): GRM2, GZMA, PTK2, RAC1, TACR2, TRHR

Column: 1471-2105-12-99-S2.XLSX-17shared_sigpathway_details-Unnamed_139
Genes (6): GRM3, HCRTR1, PXN, RAC2, TACR1, TRPC1

Column: 1471-2105-12-99-S2.XLSX-17shared_sigpathway_details-Unnamed_140
Genes (6): GRM4, HCRTR2, MYL7, RAC3, TACR3, VDAC1

Column: 1471-2105-12-99-S2.XLSX-17shared_sigpathway_details-Unnamed_141
Genes (6): GRM5, RAC1, RAF1, TAAR6, TBXA2R, VDAC2

Column: 1471-2105-12-99-S2.XLSX-17shared_sigpathway_details-Unnamed_142
Genes (6): GRM6, HRH1, RAC2, RAP1A, TNNC2, VDAC3

Column: 1471-2105-12-99-S2.XLSX-17shared_sigpathway_details-Unnamed_143
Genes (6): CACNA1A, GRM7, HRH2, RAC3, RAP1B, TNNC1

Column: 1471-2105-12-99-S2.XLSX-17shared_sigpathway_details-Unnamed_144
Genes (6): CACNA1B, GRM8, HTR1A, RAF1, RASGRF1, TRHR

Column: 1471-2105-12-99-S2.XLSX-17shared_sigpathway_details-Unnamed_145
Genes (6): CACNA1C, CCND1, GRPR, HTR1B, RAP1A, TRPC1

Column: 1471-2105-12-99-S2.XLSX-17shared_sigpathway_details-Unnamed_146
Genes (6): BCL2, CACNA1D, GZMA, HTR1D, RAP1B, VDAC1

Column: 1471-2105-12-99-S2.XLSX-17shared_sigpathway_details-Unnamed_147
Genes (6): ACTB, CACNA1E, HCRTR1, HTR1E, RASGRF1, VDAC2

Column: 1471-2105-12-99-S2.XLSX-17shared_sigpathway_details-Unnamed_148
Genes (6): CACNA1F, CCND1, HCRTR2, HTR1F, ROCK1, VDAC3

Column: 1471-2105-12-99-S2.XLSX-17shared_sigpathway_details-Unnamed_149
Genes (6): BCL2, CACNA1A, CACNA1S, HTR2A, TAAR6, TNN

Column: 1471-2105-12-99-S2.XLSX-17shared_sigpathway_details-Unnamed_150
Genes (6): ACTB, CACNA1B, CALM1, HRH1, HTR2C, PARVG

Column: 1471-2105-12-99-S2.XLSX-17shared_sigpathway_details-Unnamed_151
Genes (6): CACNA1C, CALM2, HRH2, HTR4, ROCK1, SHC1

Column: 1471-2105-12-99-S2.XLSX-17shared_sigpathway_details-Unnamed_152
Genes (6): CACNA1D, CALM3, HTR1A, HTR5A, SOS1, TNN

Column: 1471-2105-12-99-S2.XLSX-17shared_sigpathway_details-Unnamed_153
Genes (6): CACNA1E, CALML3, HTR1B, HTR6, PARVG, SOS2

Column: 1471-2105-12-99-S2.XLSX-17shared_sigpathway_details-Unnamed_154
Genes (6): CACNA1F, CAMK4, HTR1D, HTR7, SHC1, SPP1

Column: 1471-2105-12-99-S2.XLSX-17shared_sigpathway_details-Unnamed_155
Genes (6): CACNA1S, CAMK2A, HTR1E, LEP, SOS1, SRC

Column: 1471-2105-12-99-S2.XLSX-17shared_sigpathway_details-Unnamed_156
Genes (6): BRAF, CALM1, CAMK2B, HTR1F, LEPR, SOS2

Column: 1471-2105-12-99-S2.XLSX-17shared_sigpathway_details-Unnamed_157
Genes (6): CALM2, CAMK2D, HTR2A, LHB, SPP1, THBS2

Column: 1471-2105-12-99-S2.XLSX-17shared_sigpathway_details-Unnamed_158
Genes (6): CALM3, CAMK2G, HTR2B, LHCGR, SRC, THBS4

Column: 1471-2105-12-99-S2.XLSX-17shared_sigpathway_details-Unnamed_159
Genes (6): BRAF, CALML3, HTR2C, MAS1, SLC25A31, TLN1

Column: 1471-2105-12-99-S2.XLSX-17shared_sigpathway_details-Unnamed_160
Genes (6): ACTG1, CAMK4, HTR4, MC1R, PLCD4, THBS1

Column: 1471-2105-12-99-S2.XLSX-17shared_sigpathway_details-Unnamed_161
Genes (6): CAMK2A, HTR5A, MC2R, MYLK2, THBS2, TNR

Column: 1471-2105-12-99-S2.XLSX-17shared_sigpathway_details-Unnamed_162
Genes (6): CAMK2B, CCKAR, HTR6, MC3R, THBS4, TNXB

Column: 1471-2105-12-99-S2.XLSX-17shared_sigpathway_details-Unnamed_163
Genes (6): CAMK2D, CCKBR, HTR7, MC4R, TLN1, VASP

Column: 1471-2105-12-99-S2.XLSX-17shared_sigpathway_details-Unnamed_164
Genes (6): ACTG1, CAMK2G, LEP, MC5R, SPHK1, VAV1

Column: 1471-2105-12-99-S2.XLSX-17shared_sigpathway_details-Unnamed_165
Genes (6): CACNA1I, LEPR, MTNR1A, SLC25A31, TNR, VAV2

Column: 1471-2105-12-99-S2.XLSX-17shared_sigpathway_details-Unnamed_166
Genes (6): CACNA1H, LHB, MTNR1B, PLCD4, TNXB, VCL

Column: 1471-2105-12-99-S2.XLSX-17shared_sigpathway_details-Unnamed_167
Genes (6): CACNA1G, LHCGR, MYLK2, NMBR, VASP, VEGFA

Column: 1471-2105-12-99-S2.XLSX-17shared_sigpathway_details-Unnamed_168
Genes (6): CCKAR, MAS1, NPY1R, PLCZ1, VAV1, VEGFC

Column: 1471-2105-12-99-S2.XLSX-17shared_sigpathway_details-Unnamed_169
Genes (6): CCKBR, MC1R, NPY2R, P2RX6, VAV2, VTN

Column: 1471-2105-12-99-S2.XLSX-17shared_sigpathway_details-Unnamed_170
Genes (6): MC2R, MYLK3, NPY5R, SPHK1, VCL, VWF

Column: 1471-2105-12-99-S2.XLSX-17shared_sigpathway_details-Unnamed_171
Genes (6): CACNA1I, CD38, MC3R, NTSR1, VEGFA, ZYX

Column: 1471-2105-12-99-S2.XLSX-17shared_sigpathway_details-Unnamed_172
Genes (6): CACNA1H, GNA14, MC4R, OPRD1, PDGFD, VEGFC

Column: 1471-2105-12-99-S2.XLSX-17shared_sigpathway_details-Unnamed_173
Genes (5): ACTN4, CACNA1G, MC5R, OPRK1, VTN

Column: 1471-2105-12-99-S2.XLSX-17shared_sigpathway_details-Unnamed_174
Genes (5): CAPN2, MTNR1A, OPRL1, PLCZ1, VWF

Column: 1471-2105-12-99-S2.XLSX-17shared_sigpathway_details-Unnamed_175
Genes (5): MTNR1B, OPRM1, P2RX6, TLN2, ZYX

Column: 1471-2105-12-99-S2.XLSX-17shared_sigpathway_details-Unnamed_176
Genes (5): MYLK3, NMBR, OXTR, PDGFD, PIK3R3

Column: 1471-2105-12-99-S2.XLSX-17shared_sigpathway_details-Unnamed_177
Genes (5): ACTN4, CD38, ITGA10, NPY1R, P2RX1

Column: 1471-2105-12-99-S2.XLSX-17shared_sigpathway_details-Unnamed_178
Genes (5): CAPN2, GNA14, ITGA8, NPY2R, P2RX3
